Gene lists read by software from the paper's tables and supplementary files (Rummagene). Names were converted to human gene symbols, whatever the organism studied; row order is not kept.

Genes (5): IL22 IFNL2 IL3 IL7 CCL27
Column: jciinsight-11-197491-s156.pdf-2-SCF

Paper: PMC12890532
